Source: Rummagene, which extracts columns of genes from supplementary tables. Genes are given as human symbols even where the study used another organism, and not in the table's order.

Genes (970): CD69 PUF60 CA10 GPR34 TMEM278 BRIP1 SYNDIG1 SLC45A4 GZMB S100A3 LCE6A CD163 DORIP1 CABP7 TPPP OR51E2 SRPX CHST4 TMEM37 BST1 FOXC1 PAPSS2 BCL2A1 MS4A4A RBM38 FERMT3 IL5RA RAP2C ODF1 F3 SQOR INSR TMEM233 DTWD2 RAMP2 CSRNP1 NEDD9 COL21A1 LPCAT1 S1PR1 TMEM59L CYB5R2 KANK3 CCR2 ARHGAP15 ECSCR PHLDA3 NFIB LUM GLRX FOS CYTIP GIPC2 ASXL1 CCDC125 CFAP251 PRSS3 CYP4F12 STX7 DYNLRB2 FAM9B SAMHD1 VSIG10 TDRD10 CXCL3 JUNB RND3 FRZB VSIG2 IFI44L ASCL1 EFCAB11 ZDHHC12 DNAAF11 RND1 EMILIN3 TTLL10 SOX18 SMAD7 RBFOX3 CST4 COBLL1 OTUD1 SERP2 AGT CST6 CTSC NCF4 CPE GNAI1 NPY2R HTR6 AKT3 TPMT PPM1M SLPI CYP39A1 C1orf162 ZNF106 DKK3 KCNK13 DNAI7 GPR37L1 IL2RB TMEM59 PIF1 PTPRG SLC68A1 KLK4 CATSPERE KLRC2 HS6ST3 NFIL3 NOVA2 HTATIP2 PDLIM1 C1QA SAP30 FGR ZMYND11 SLIT2 GPR171 BAX TNRC6A PALMD TNFSF13B LTBP1 SLC35G1 AHR FOXL1 TM4SF1 KLHDC7B SGPL1 GCH1 PRDX6 CXCR6 ZDHHC20 FCER1G ENDOD1 SH3TC1 NDP ZNF101 DDR2 PODN PNPLA1 GNG8 PROCR TSPAN13 BAALC FIGN CD52 EOMES CITED4 RARRES1 GZMK OXGR1 CRYAA CNTROB GNA15 EFNA3 ZNF415 CHDH ALG13 SLFN5 HSP90AB1 FBXO48 FNDC5 MCUB MVP GALC USP25 VAMP4 C1QTNF4 TP53AIP1 MTARC2 CCL2 FIBIN KLHL36 CD6 RGS16 JUN CDC14A TBX2 DIO3 SLC38A12 GIMAP1 SLC8A1 RBM34 ABCC4 CFAP97 DDX49 CLBA1 CDK11A CBX8 HPGDS MTDH XPNPEP2 CD36 ADGRL4 C2CD4C HEYL CCDC87 CFD CCL3 LRRC26 PALM3 SPRR2G TMOD3 TLCD4 SLC44A5 SNAI1 TRPC4 ANKRD42 KLF9 KBTBD2 TNFRSF21 KCNC4 CCR7 CILK1 CCL19 VIP KIF21B OLFM1 FLRT1 HACD4 DCUN1D3 S100A14 SGK1 H2BW2 GJA4 ADRB2 TLR2 UBXN2B CTSG TNFRSF8 ZSWIM4 NPTX1 DUSP1 BCAN HERC5 NAPEPLD MAFK AQP3 TMEM88 NLRP1 TPSAB1 ADRA1D LGALS9C MAN1A1 BARD1 UBE2C DTX2 S100A12 VEGFC ODAD4 METTL4 LMBRD1 SLC29A4 PDCD7 PYCR1 RGS17 PARP8 ZFYVE16 SPAG4 H4C16 GLYATL1 OAS2 CRIP2 SMARCB1 SOBP TRPV2 HHAT IL1B ADRA2A ELK4 PECAM1 KLRB1 NUDT18 SOCS3 BAZ1A FMO4 AIG1 SEC14L2 GPR37 CCL26 CCDC74A PELI1 NTRK2 GPX3 STAMBPL1 PSME4 SERPINB1 DCP2 SPTB GMFG ID1 IGSF21 OSR1 CD2 BTBD7 MEX3B AIF1L MCL1 FAM186B GATA6 CFHR1 SLC22A10 PNP RAD51B C11orf52 CLEC12A RASL10B CFH VSTM2L ALOX5AP FAM110D NPIPB3 NF1 RASIP1 CD3D NNMT KLF2 CAV2 RADX NRARP RBP4 MYORG TMEM204 NPDC1 ZPLD1 AHDC1 SLC38A2 SP6 EDNRB COL24A1 CD58 TNFAIP6 RASL11B DGKH TIMP4 TNIP3 TMEM132A XCL2 GBP5 PCBD1 GPR17 VSIG8 MBD3L2 PIK3C2G SAT1 KRT19 CLEC4E CFHR4 BTG2 TBC1D12 COL27A1 STRIP2 TMEM273 MYL12A SPDYA DCAF12L2 SLC5A3 OPALIN FUT1 KIF12 DOCK10 GNG7 SLC16A4 FCGR2C SHCBP1 FOXF1 BIRC3 C1GALT1 DPY19L4 COX10 CLMB KRT222 INSIG2 BCL2L13 CCL3L3 DENND1B MBD3L5 RUVBL2 LOC728392 GCA FAM221A ITPRID2 SERPING1 BMP3 TFEB BCL2L10 MBP PCMTD1 PRIMA1 AAK1 HLA-DMA ELMO1 SOX7 LARP6 HOXA13 TSPAN12 EVI2A ISG20 RHCG SFRP2 HSPA12B POLDIP3 DNAAF19 AXL KLRK1 PPP2R3B SVIL CXADR COG6 DCN TNFRSF11A CEP170 GNA14 RGPD5 SAMSN1 SFN OR2T1 B3GALT4 PLBD1 TBC1D19 PKN3 CLEC3B CASP10 CBX4 MMP19 SLC49A4 MUSK DUSP14 APOD SEMA4D G0S2 TMEM161B DCANP1 TARP IGDCC3 CXCL2 XKR3 BICDL1 CP IFI44 SRGN GDF15 VEPH1 CTH MEGF6 ALDH1A1 AGTPBP1 SLC17A5 FBXL14 KRTAP19-2 PLA2R1 CCL4L1 HMG20B XIRP1 HOXD11 RAMP3 AUH ZNF263 CHST13 LRRN1 CPA3 CD48 PRPH NPTX2 PCSK1N PAK6 FZD4 NUTM2G SLC25A17 THBD ANTXR1 IGSF6 CYSLTR1 ARID4B CSF3R ZNF771 CYP7B1 WNT2 SERTM1 ADH1C GSTO2 ADIRF COL22A1 MAPK8 AKR1B10 RAPH1 RFX2 SKAP1 EFCC1 IL17B N4BP2L1 TPD52L3 CD1C SLC45A3 TOMM22 AMIGO1 TIPE2 ACAD10 PSD4 GJA3 IFI27 OR51E1 TSPAN7 MASP1 GFRAL MTHFD2L MYL1 CRLF1 CCR1 DNASE1L3 NHLRC4 EXOC3L4 PCDH7 ZBTB18 PLCB4 CLCN4 AMOTL2 FAP BMP2 C6orf141 LILRA5 DPEP2 EPSTI1 MYMK SLC66A3 MAGI1 FLVCR1 RCSD1 NXPH4 SPPL2A FANK1 GARIN1A GPR4 RBM20 USHBP1 MGARP MAB21L2 NRG1 COX4I2 TENT5B PDYN HOXA11 RIPPLY3 OSM RSAD2 FEV ZNF474 CLIC2 LRIG3 PCDH1 ADRA2C PITX1 TGFBR1 DAXX CPLANE2 CDCP1 GPRIN1 HCAR3 DIRAS1 NRROS GTSF1 CD2AP MYCL CD19 ANXA8L1 HSD11B2 RGS5 CST7 TRAFD1 MECOM IL16 CCN1 C9orf72 SPRR2B KLF13 HSD17B7 IL18 GBGT1 GLUD1 VWC2 C21orf91 RNASE1 PCDHB2 DTX3L SSX2IP AEN SLC44A1 PPIC PDGFRL EOGT LRRC10B ACCSL RFK PTBP2 THBS4 SYNGR2 PCOLCE RABL3 KAZN ARL4A MS4A7 DMXL2 CAMK2N2 RAB3IP C1QL1 CLEC2D ADCY7 SLC19A2 EBF4 CARNS1 MEOX2 XKRX FBXL16 RASGRP3 FBXL22 SORBS2 CASP1 GMIP CTAGE6 RNASE6 MYO1D CFHR3 APBA2 TFPI2 KCNA5 LRATD1 CD47 ZBTB7C SFRP4 NAGPA TBC1D8B TMLHE KIF1C EAF2 ACKR1 STX11 ITGAM RORA TMEM123 VAMP5 RALBP1 SLAMF8 CNST ABCB5 PLD5 GLUD2 DUSP18 CA3 KCNQ1 ZBTB24 CPLX2 S100P PRR15 IMPA1 EEF2 OMP OR9A4 S100A2 MDFIC CCL3L1 CYB5R4 ABCA10 ALDH3A2 ZNF821 RGS2 PAWR SND1 CADPS2 S100A4 CPED1 FABP3 FOXL2NB RGS9 POPDC2 PNLIPRP1 KCTD9 MAF LPAR4 LHFPL7 IER2 ZNF507 FAM222A EGFR NINJ2 GK PALM NIPAL2 SUSD4 TESMIN KBTBD13 BST2 ARHGAP25 FCER1A FUCA1 PCDHB3 PSD APOLD1 EFEMP1 HCK CCN5 MYO1G ELL2 ENTREP3 TAS1R1 NKX3-1 RNF183 TM6SF1 TRIB3 APH1B ISOC1 ADGRB1 LCE2B USP18 AGA FLRT2 CCNE2 DNAJB4 LRP11 MCAM MEGF11 NAAA EFNB3 NAALADL1 C7 TOM1L1 NT5E LCN6 DYNC2LI1 PRMT3 VSIR MMP7 TSPAN15 SUSD2 RNASE13 OSTF1 DNAAF8 COLQ CHD6 CHST7 CA12 APOE POM121L12 PDE4DIP DMRTA1 RAB25 RBFOX1 S1PR3 NRN1 LDHC CD302 GFOD1 MCOLN3 SIGLEC1 LRRC8E STK17B C2CD4B TENT5A CYGB JPH1 VPS13A ABHD3 CYYR1 TM4SF18 SLC19A1 ETNK1 HOMER2 CMTM8 GADD45B COXFA4L2 TEX15 CD300C QKI SLC16A7 PPP2R3A S1PR4 ABI3 ASIC3 PPP1R36 PROS1 RPGR CLDN4 JAM2 ARHGEF35 CEBPD ZNF461 TFPI SP1 FOXS1 CD93 PCOLCE2 KRT13 ST8SIA4 GPAT2 GAS1 SLC9A7 C4orf33 FAM162B SYT15 FITM1 RIPK3 SFT2D2 WNT7A CABP4 OR8H2 DLK1 ADD3 CALHM6 ZDHHC2 GLS ZBED8L FABP4 B4GALNT4 SLC24A3 SSTR2 LRMDA CHURC1 S100A8 KCNG1 TACSTD2 NPL KLRF1 SVIP NOTCH3 SFT2D1 PRR5L LANCL2 MCTP2 ITGA1 EGR3 HAND1 SPATA46 HSPA6 SCX CARD16 DIPK2B CIMAP1C CFAP206 PLAUR OXCT2 CCL4 ADRA1A MFSD8 PIP4K2A CDCA5 CD1E BTBD18 DOK2 GBA2 IFNG CCDC28A ATP11C PEAR1 ZNF365 TYMS SLC35A3 EDA2R RNF180 NUDT12 ASTN1 MPEG1 SPATA18 CAMKMT CDKN1B COL1A1 STARD5 SEMA3G CALCRL VTI1A SNX32 MS4A6A TMEM176A MKNK1 DEFB118 PTN HTRA3 IRS1 TLR3 USP12 EPOP FAM43A ASB12 CALHM5 LHX2 SNAI3 EMCN COL15A1 BHLHE40 DYNLT3 NME8 TRIP13 RABGAP1L CCDC89 LRRC4B C12orf75 TMIGD2 KCNK6 CDA NPHP1 SLC18A3 SYCE1 HHIPL1 CCL5 OCIAD2 PER1 SNAI2 GPR20 GRIN2D PLVAP GAL3ST1 PTGER3 CHRNA5 NKD2 ITIH5 SHC2 PROP1 SWT1 ANXA3 GTF2A1L TMEM38A HPR DEF6 TRAPPC6B GPSM2 MYBL1 TP73 GZMA PRKAR2B LIMS3 SOX17 RTL8B GSTM5 FFAR2 CT45A5 RAC2 CRIP1 MTA2 STK26 MPZL2 TUBA1C HOXB8 GIMAP7 GJB2 MIEF1 APOC1 SLC17A7 RIMS4 SP8 OAS1 NUDT11 PCDH12 FUT4 ZC3H12A KYNU FCGR2B ANXA1 PTPN22 SHH MFSD11 CSNK2A1 SERHL2 IL1R1 ABHD17C NFE2L3 RGCC AVPR1A
Column: oncotarget-05-8625-s002.xls-Deregulated_protein_codin_genes-Gene_symbol
Caption: and found p53 signaling pathway was down-regulated whereas fatty acid metabolism pathway was up-regulated (**Supplementary Figure 1**)

Paper: PMC4226709
